Paper: PMC7405878
Source: Rummagene, which extracts columns of genes from supplementary tables. Genes are given as human symbols even where the study used another organism, and not in the table's order.

Column: mmc2.xlsx-Neutrophil_DEG-Gene
Caption: (B) Timeline of sample collection in the three patients (further details in **Table S4**)  Table S4Detailed Results of the scRNA-Seq Experiments, Including Metadata, Cell Population Numbers, Cell Population DEGs, Monocyte DEGs, and Neutrophil DEGs, Related to Figures 2, 3, 4, and S2, S3, and S4
Genes (226): TPT1, CARD16, STK4, FOSL2, CCL3L1, CFL1, FTH1, NCF1, NFKBIA, MT-ND4, MME, ICAM1, CEBPB, LYN, NIN, ARPC3, NOP10, AIF1, GCA, TMSB4X, LRRK2, RESF1, IGSF6, MT-CO2, LYZ, MAPK14, MARCKS, LST1, CXCR2, SELL, TNFAIP3, LITAF, CDC42EP3, LCP1, TYROBP, IFI6, XAF1, CASP1, S100A11, FFAR2, ZFYVE16, FPR1, TSPO, CTSS, UBE2D1, TALDO1, IRF2BP2, MT-CO1, UBC, GMFG, BRI3, LRG1, ANP32A, RNASET2, TXNIP, FTL, EFHD2, CYP4F3, GBP2, KLF2, GAPDH, IFIT2, IFIT3, S100A12, H3-3A, PTEN, TREM1, CSF3R, DSE, TNFSF10, TUBA1A, MT-ATP6, SMCHD1, ARHGDIB, BASP1, HBB, DENND3, MDM4, PARP14, MT-CO3, PLSCR1, PARP9, CXCR1, SLC25A37, IFITM3, IVNS1ABP, SQSTM1, IRF1, CFLAR, CYBA, CDKN2D, JUNB, MNDA, IFI44L, APOBEC3A, IFITM2, ZFP36L1, IFI30, HLA-B, SERPINA1, CCR1, CD63, OAZ1, TMEM154, MYL6, ARL6IP5, RAP1A, S100A9, HBA2, APOL6, SOD2, STAT1, NFKBIZ, IFI16, ITGAX, TRIM38, RGS2, SKIL, H3-3B, TAP1, G0S2, TSC22D3, EIF2AK2, ISG15, LTB, ATP5F1E, GNAI3, TNFSF13B, PAG1, LILRA5, ZCCHC2, MX1, VNN2, IRAK3, CLIC1, EPSTI1, KDM6B, IFI44, CKLF, PHACTR1, TMSB10, IFITM1, ACSL1, STK17B, NABP1, TMEM123, S100A4, NMI, SAT1, HLA-C, ZFP36L2, RNF213, UBE2J1, CALM2, TAGLN2, SMAP2, PCBP1, RSAD2, HLA-F, JUND, FCER1G, SHISA5, VIM, PLAUR, PPP1CB, SP110, CASP4, FCGR2A, MX2, CXCL8, HLA-A, S100A8, CLEC2B, CPD, CYSTM1, B2M, STXBP2, BCL2A1, ZEB2, IL1RN, IFIT1, GNAI2, NIBAN1, RGS18, ACTB, AQP9, FOS, CEBPD, RYBP, GBP5, LY96, ZFP36, ANPEP, CYTH4, EIF1, RAF1, PNRC1, ARLN, C5AR1, SRGN, S100A6, SERPINB1, CCNL1, FYB1, EVI2B, RIPOR2, LY6E, OGFRL1, PPP1R15A, GNG2, ITM2B, ARL5B, ETS2, IQGAP1, CALM1, PTGS2, MYL12B, SAMSN1, ELF1, EIF1AY, PLEK, CD14, ATG2A, WIPF1, FCGR3B, CD44

Column: mmc2.xlsx-Monocyte_DEG-Gene
Genes (410): TXNIP, SYNJ2, ERBIN, CD52, RPL26, CD4, DSE, H2AC25, DDX17, DMXL2, KRR1, MT-ND1, HLA-DRB5, CTSB, EPSTI1, ITGB2, EEF2, CPVL, AHNAK, CANX, RIT1, UPP1, NTAN1, TMEM176A, IER3, UBC, TMEM170B, RPL37A, SRGN, GRN, CD55, HAVCR2, PTPN7, PFN1, MAP3K8, HLA-DPB1, PHACTR1, PLD4, RAB13, PEA15, MT-CYB, MICAL2, CSRNP1, MYADM, ZFY, HLA-DRB1, RPL10, RPL13A, RPS17, PCBP2, RPL23, LY6E, PLK3, LILRA1, NBPF19, SERF2, RPL3, MAN2A1, NAV1, HNRNPH1, HLA-DQB1, CSF3R, NDUFS5, XAF1, BHLHE40, SMIM15, RANBP2, LITAF, RPL22, CXXC5, SPATS2L, INPP5D, FCER1G, HES4, ORMDL2, HLA-DRA, EHD1, CD302, KLF10, RPLP1, SAMSN1, FTL, SLC35E4, EEF1A1, RPL38, HES1, CARS2, S100A4, CALM2, CD79B, FYB1, IRF2BP2, NSA2, ADAM8, LTA4H, EIF3E, RPS4X, OAS1, FLNB, GIMAP4, SMAD7, B2M, AP1S2, TNFAIP2, FAM20A, RPS3, RPL21, TSPO, CDKN1C, NRIP1, TPT1, S100A6, RPS26, RUNX1, CD36, JMJD1C, TLE3, ACTG1, RPL37, RBM3, RPL9, TCOF1, AOAH, RPL39, OTOF, CLIC1, CST3, MEGF9, CFL1, LRRC25, RPS3A, MT-ND3, TNFRSF12A, HLA-A, CRTAP, PPT1, LRRFIP1, RPS2, FOSL1, FCGR3A, MT-CO3, RNF168, HMGA1, SLFN5, AKAP13, TGFB1, TIMP1, MT-CO2, FOSB, HBEGF, CORO1A, SUB1, SERTAD1, B3GNT5, HLA-DMB, SNAI1, RPL36, HIC1, SLC6A6, CSTA, CCNY, PSMD8, MYL12B, HS3ST1, RAB11FIP1, TPM3, EMP3, RPS21, THBD, SELL, RFLNB, NR4A2, SAP18, GPRIN3, GMFG, ANXA2, VASH1, SELENOW, MZT2B, CCL2, RRAS, ARF6, AIF1, JUP, UFD1, MAP1S, SLC43A2, HLA-DQA1, HCK, LGALS1, TNRC6B, IVNS1ABP, MARCKS, EIF3L, RHOC, OAS3, WSB1, HPSE, RGS2, CTSD, ARHGAP26, TNFSF13B, DIAPH1, CALHM6, TOMM7, MIDN, CD74, ATP13A3, SLC49A4, IFITM1, PHLDA1, IER2, NABP1, NOP10, PNRC1, MT-ATP6, RPL36A, MT-ND4, ARRDC4, SGMS2, MYO1F, MPEG1, ANPEP, CTSL, PRELID1, PSTPIP2, SIGLEC1, RPL28, GADD45G, PREX1, RPL32, PTPRC, RHOG, CLU, PTP4A2, EIF4B, RPL17, MED15, U2AF1, SLMAP, HLA-B, MCL1, JAML, RGCC, ZNF638, VEGFA, MBD2, IER5L, PDK4, MYL6, PABPC1, MTSS1, ENTPD1, S100A11, GAA, RPS10, MLXIP, TMSB10, RPS8, ZFP36L2, CMIP, BATF3, ZNF385A, MT-ND5, COX5B, H1-2, MS4A4A, MAP1LC3B, IFI44, MT-CO1, C1QA, MPP7, BLOC1S1, OASL, TFEC, DDX3X, EGR1, SH3BGRL3, RPL34, NBPF14, FAU, SORL1, EIF1AY, IFI27, HBA1, CSTB, TGFBI, SMIM14, RPL4, RPL7, CD163, CD63, RPS18, TYMP, CD93, PLIN2, S100A10, COX8A, LDHA, CYBA, LGALS2, TMEM40, STXBP2, ATP2B1, MT-ND4L, PNP, IFITM2, HCAR3, ZFAND6, HMOX1, RPS28, RNF19A, MX1, KLF3, STK17B, ALDH2, BCOR, DDIT4, IFITM3, MAVS, IFI44L, RPS4Y1, HBA2, ITGA5, CALM1, RPS11, PSMB9, FAM32A, LRRK2, GNG5, RAP2B, H2AJ, ICOSLG, LAPTM5, SLC5A3, VNN1, CDV3, NOTCH2, VPS13C, H1-4, CMPK2, SIRPB1, MBNL1, OLIG1, EIF2AK2, LHFPL2, H2AC6, LOC102724594, FGL2, RAC1, UAP1L1, CCNL1, PRR13, RPS29, OAS2, OTUD1, RNF149, GPCPD1, PSAP, C9orf78, SMG1, FCN1, ALDH1A1, ITGAV, IL6R, PPIF, H3-3A, PILRA, IFI6, HLA-DMA, TMEM176B, TBCA, LILRA5, MNDA, KLF4, IRF8, FAM89B, SIRPA, MT-ATP8, RIOK3, LGALS3, VSTM1, ZCCHC2, TNNT1, RCC2, MGST3, RGS1, ICAM1, KDM6B, ADA2, DDX3Y, ACTR3, LGALS3BP, CEBPB, G0S2, FGR, TMEM51, H1-10, RPS9, JUND, SAMD9L, ISG15, PTGES3, POMP, THRA, HBB, PAG1, MT-ND2, IER5, SGK1
